Paper: PMC3134546
Source: Rummagene, which extracts columns of genes from supplementary tables. Genes are given as human symbols even where the study used another organism, and not in the table's order.

Column: v1.xml-Table_4-Gene
Genes (8): CD27 CD4 ENO2 GAPDH ING4 SCG5 TNFRSF1A TPI1
